Source: Rummagene, which extracts columns of genes from supplementary tables. Genes are given as human symbols even where the study used another organism, and not in the table's order.

Genes (26): KRT10, KRT14, KRT15, KRT16, KRT17, KRT18, KRT19, KRT20, KRT23, KRT24, KRT25, KRT26, KRT27, KRT3, KRT31, KRT32, KRT34, KRT36, KRT37, KRT38, KRT39, KRT4, KRT40, KRT5, KRT7, KRT9
Column: pone.0321551.s001.docx-1-K1

Paper: PMC12101630
